Paper: PMC4362882
Gene lists read by software from the paper's tables and supplementary files (Rummagene). Names were converted to human gene symbols, whatever the organism studied; row order is not kept.

Column: v1.xml-Table_2-TNBC_Subtype
Genes (50): ADIPOQ, ADRA2A, ADRB2, AGR2, AR, CA12, CD2, CD36, CTLA4, CXCL10, CXCL11, CXCL13, EDNRB, ERBB3, ERBB4, ESR1, FABP4, FGFR2, FOXA1, FOXC1, GBP5, GHR, HORMAD1, IDO1, IL1R1, ITGB5, KIT, KRT18, LAMP3, LCK, MUC1, NTRK2, OGN, PGR, PIP, PLA2G2A, PPARG, PSMB9, PTGER3, RARRES1, RET, SOX10, SOX6, SOX8, STAT1, TEK, TOP2A, TOX3, TUBB2B, VTCN1
